Paper: PMC12349882
Source: Rummagene, which extracts columns of genes from supplementary tables. Genes are given as human symbols even where the study used another organism, and not in the table's order.

Column: pgen.1011788.s001.xlsx-Sheet1-Unnamed_0; pgen.1011788.s001.xlsx-Sheet1-Unnamed_1
Genes (17): CCDC12, PPP1R16A, RPL3L, HES6, GPX4, FUT8, ITPA, SPATA13, ZSCAN21, RAB11FIP4, RAB36, ZBTB47, PRR36, SRD5A1, ALDH8A1, SUMF1, CHIT1

Column: pgen.1011788.s003.xlsx-Sheet1-Unnamed_1
Genes (79): CD274, TNFSF4, HLA-DPA1, KIR3DL2, KIR2DL5A, ICOS, PVR, KIR2DL2, VTCN1, HLA-B, TNFRSF4, KIR2DL5B, CD96, HLA-F, CD28, TNFRSF9, KIR2DS1, HLA-DRA, IDO1, HLA-A, KIR2DL4, LAG3, SIRPA, HLA-DRB1, HAVCR2, HLA-C, KIR2DS2, HLA-DRB3, CTLA4, ADORA2A, TNFSF18, KIR2DS3, PDCD1LG2, BTN2A1, TNFRSF14, KIR2DL3, BTNL3, PDCD1, VSIR, ICOSLG, BTLA, CD276, HLA-G, CD209, BTN2A2, HLA-DQB1, HLA-DOA, HLA-E, HLA-DPB1, TNFSF14, LGALS9, CEACAM1, CD27, HLA-DRB4, HLA-DMB, TNFRSF18, HLA-DMA, CD40, HLA-DQA1, TDO2, CD160, KIR3DL3, TIGIT, CD80, KIR2DL1, KIR3DL1, BTNL9, KIR2DS4, BTN3A1, CD47, HLA-DRB5, KIR3DS1, CD86, TNFSF9, CD70, KIR2DS5, CD226, CD40LG, HLA-DOB
